Source: Rummagene, which extracts columns of genes from supplementary tables. Genes are given as human symbols even where the study used another organism, and not in the table's order.

Genes (7): HSPA13, HSPA14, HSPA5, HSPA6, HSPA8, HSPA9, HYOU1
Column: v1.xml-Table_1-Unnamed_0

Paper: PMC3146629
